Paper: PMC9151353
Gene lists read by software from the paper's tables and supplementary files (Rummagene). Names were converted to human gene symbols, whatever the organism studied; row order is not kept.

Column: 12977_2022_594_MOESM2_ESM.xlsx-Additional_file_2_Yin_L_et_al_2-Unnamed_1
Caption: values. The probes for each individual were ranked by CV, and the top 40% (**2**)  Additional file 2. Log2 expression values of top 40% DEG used in hierarchical clustering analysis in Figure S1
Genes (1452): FEZ2, STX16, FGFBP2, VPS13A, ARHGAP18, CCNG2, CNIH4, DNAJC1, UBE2V2, CEBPD, ACBD5, PHF6, PIBF1, PAQR3, WASL, SMIM43, PTP4A3, SEC62, UBE2I, PIK3R3, RMP64, MTPN, FANCM, RC3H1, PRMT9, DBI, BLTP2, ZNF326, MTM1, PDE7A, IL12RB1, GON7, RNF130, ZNF26, MIS18BP1, CXCR5, SSH2, MPP7, CPEB2, ABCB1, PEX26, MEAK7, PAPOLG, BCL10, TET1, ZNF763, ZNF680, NAP1L5, ZNF570, ATPSCKMT, HIVEP3, CLINT1, RDH10, SNX13, GOLGA2, NCOA7, AGAP9, RUSF1, IFT25, AIMP1, SHCBP1, PPA2, EFEMP2, ADD1, SERPINF1, DYNLT2, TP53, PHF20L1, TRAFD1, DONSON, METAP2, PDSS1, BHLHE41, PLXDC1, FAM111A, DCP2, ZDHHC20, FEZ1, SLC16A6, SPSB1, ZNF354C, ZXDA, CFAP70, BCAP29, PTP4A1, TFRC, ATOSA, RPUSD3, VSIG1, C1QA, ZBTB40, PCYOX1, SLC39A6, MEGF6, NIPBL, REM2, EXTL2, RIN2, ZNF354A, SLC27A2, VCPIP1, PAPOLA, INTS2, COPS2, U2SURP, NARF, OIP5, DEPDC1B, SASH1, GZMM, EXOC6, SULF2, IRF5, THBS1, GPAM, BACE2, CHST15, SP1, SOCS5, CDV3, CYB5B, KRAS, POGLUT3, SLC4A2, VAPB, UQCC6, FOXP1, MED25, SZRD1, CFL2, CDKN2A, TAS2R14, DDX3Y, EXT1, EBF1, HNRNPD, GRAMD2B, OLIG1, LMBR1, SH3BP2, SLC16A14, LYST, AKAP10, ATP1B3, EXOSC3, C9orf72, DUS4L, PPAT, ARHGDIA, KDM5B, TLN1, UMPS, ZNF571, CXCL5, SRSF1, ZNF184, DCAF17, HIBADH, EVI5, BIVM, RCN2, ZHX2, RPS4Y1, NDC1, TMTC4, ZNF569, MAN1A1, STK26, PRUNE1, PRIMPOL, MRPL47, GNA13, CEP350, UBN2, MSANTD4, DGKK, PEX11A, PCM1, MYEF2, TTC16, NBPF20, AGAP4, ZNF567, GRB10, SOCS6, ZNF443, CEP295, ZZZ3, MED13L, CKS1B, LARP1, CLEC4C, ZNF844, TRPM7, PTBP1, CAMTA1, UQCRC2, RICTOR, LYRM7, BICD2, TXLNG, TPM1, MMAA, C14orf132, CDCA3, KANSL1, NSD3, FAR2, MIDN, LRP8, TRERF1, CCRL2, NUP153, LRRC8B, LARP4, HS3ST1, ABCD2, SUPT16H, GOLIM4, ERC1, MCTP1, ACP3, THOC7, CNOT7, ORC4, LPIN1, DESI2, SAP30, CPM, KISS1R, CETN3, SRSF3, PXK, AHRR, RUFY2, HIPK2, HGS, GBP6, NFATC2, TXNL1, NUMA1, NEDD4, SIGLEC10, NFYC, TRAK2, RTF2, PRPS2, DPY19L1, ENSA, SWAP70, ZNF226, ARHGEF10L, NADK, TBC1D19, IPO5, GEMIN2, HEY1, SRP72, ZNF684, MSC, PAIP1, CHRNB1, SDSL, PCNX1, RRP12, RUFY3, PRMT2IP, CD24, AURKA, TGDS, ST3GAL3, ACADSB, NAA15, TAPT1, FOXO4, AKAP12, RGCC, DNM1L, CAND1, HBS1L, TBC1D31, PPIA, ZNF227, FBXO4, PCMTD2, ECPAS, CCR2, ABTB1, CSGALNACT1, RWDD3, ENTPD1, ZBTB32, VAMP2, STX7, SMARCE1, SRSF11, HRK, FOXN3, SINHCAF, PPP1R2, PTPN11, ADAMTSL4, FZD3, DNAJC21, DAGLB, CCDC163, ZNF84, CLPTM1, THEMIS, EIF3C, ENOPH1, INPP5F, ATP8A1, MRE11, RETREG1, ZFP36L2, ZFAND5, JPH3, SDHC, CTDSPL2, GINS2, FSD1L, IGF2BP3, CENPM, LRRCC1, PEA15, C5orf63, SC5D, KIAA0513, VCAM1, PAK4, ARID4B, KIDINS220, GPR157, JKAMP, ASAP1, GZMK, REPIN1, CD36, CD47, IGK, GON4L, ZXDC, STAT2, ELOVL4, ZMYM2, NAV1, ZNF25, ZNF10, ARSD, SMC3, TMEM106B, PFKFB2, SCOC, SLC31A1, MINDY3, FNBP1, ABCD3, MOCS2, AEBP2, LTBR, CENPU, ZSWIM7, CACNA1G, ZSCAN12, ARL11, MR1, NCAPH, PIGF, EMC2, NRIP1, TLE1, EFCAB7, DHFR, CD22, KDM5D, ZNF677, ADAM10, AFDN, ATP11A, NSUN7, TMX3, GGNBP2, CCNYL1, TOP1MT, RIDA, DCBLD1, WBP4, SPCS3, CNOT1, CADM1, NT5DC1, EHMT1, CCR3, RBM18, GFM1, ZNF439, TIMM17A, RMDN2, EXOSC1, TMEM107, CENPE, DIP2A, GATAD1, POU2F1, PGD, USPL1, ZNF333, SPATA24, SEL1L, ZNF75D, TCERG1, PSMC2, SMARCA5, FAR1, LGR6, RTCA, BLK, SPEN, SOX4, HNRNPM, BRWD3, ATP6V0E1, EIF4E, BIRC5, LRRN3, SKIL, CC2D1A, EPHX2, MAP3K2, MIA3, REPS2, CYREN, PDK1, CENPK, MDN1, ANKRD13A, APP, SIRPA, ZCCHC10, TMEM242, EPPK1, WDR1, FARP2, SLC39A14, ANKFY1, MARK3, DENND5B, LCP2, DHRS7, VPS35, PLD3, TMEM65, MAPK1, SLC12A2, SCAMP1, MASTL, PLS3, DUSP4, NDUFAF5, SMAD1, SEMA4A, RNF138, PPFIBP1, ZNF275, MET, CPD, NADK2, NSD2, PLAAT3, SETDB2, VPS53, STK17A, SNX22, RIOK2, YES1, AGA, ANXA6, TM9SF3, TOX2, BUB1, IFT80, TNIK, RBPJ, COXFA4L3, NSG1, ADAMTS5, MMD, NR2C1, DDX43, ANKRD46, APAF1, PLRG1, ABCC5, OTUD4, FRY, LONRF1, CNOT9, SERPINA1, ELAVL1, KIR2DL3, XKRX, KPNA5, RAB5A, CNST, SCGB3A1, PYGB, SNX16, HAL, NFYB, ROBO1, HACD3, SMIM10L1, IL6R, SEC61B, AKT2, CUEDC1, KLHL7, ACVR1B, TRMT1L, TGFBR3, NFYA, UFM1, MFHAS1, C6orf163, ZFHX3, SRPK2, MYBL1, NPC1, NUB1, MACIR, MICAL3, NAP1L1, FBXL17, SEC24A, CSNK1A1, ERCC4, AGL, S100Z, CDC42SE1, FNIP2, TENM1, ST3GAL1, FOLR3, MSRB2, MUC20, TNNI2, USP16, TTC39B, PSMG4, ENDOD1, SHTN1, CEP128, MARCKS, CACNA1D, HEATR5A, UHMK1, YY1, PARVB, ZEB1, DNASE1L3, CNOT6L, SKAP2, TMF1, AKR1C3, ZNF507, MYOM2, RPL10L, AKIRIN1, HSP90AA1, ADAM28, SIRPB1, EPS8L1, SPTLC2, ESD, LCORL, PTPN22, SLC4A4, FPR3, FERRY3, SOD2, IBTK, CAPRIN1, UTP15, PID1, ZBTB12, NUF2, TYW5, GCNT7, SYT17, HECTD2, S1PR3, GCLC, STX11, TRIM13, ZFAND4, RSU1, PTS, SLC47A2, HAT1, TRDMT1, ZYG11B, NCAPG, GSDMB, BRWD1, CEP120, NAIP, DSTYK, HAUS1, BRD10, KATNAL1, DNAI3, SECISBP2L, SPAG16, CIP2A, LMF1, PTGS2, ATE1, CCK, CHI3L2, RASA1, ZFP69, PPP2R1B, VMO1, GTF2H3, AKIRIN2, RARG, GTSF1, KCNA3, RAB12, TRIM14, TMEM126B, FDX1, CCDC34, ATG2B, TLR6, TRIQK, ANKH, MME, RIOK3, PKN2, PLXNA2, WDR75, IDS, PSMA2, CHST13, OGT, FBXO38, PTPRM, PWWP3A, IL2RA, PTPN4, RANBP2, SREK1, TWF1, MRPL1, CCN3, TCEA3, GCLM, KIF18B, PACRGL, ABCB10, OSBPL10, IKZF1, EPC1, DRAXIN, PTPRC, ZNF395, SPATC1L, OSBPL3, NCBP1, LMAN1, THAP9, CORIN, RPE, DNMT3A, VIT, SOS1, DYRK1A, CDK12, ANKRD9, GSTT1, SCAF11, ECT2, RAD23B, EIF2AK2, PAFAH1B1, SMCHD1, STAT6, TIFA, PADI4, SLC16A7, LIMS1, KLHL22, RAD51AP1, CSPP1, RRN3, JAKMIP2, BBS7, CMTM5, DDX60L, DCAF13, EWSR1, VIM, UPF3B, NSMAF, ARHGEF7, LTBP3, SLF2, MTO1, TMEM38B, RNF24, MYO7B, ST8SIA1, CRACDL, DHX35, ZNF831, SNX5, FRMPD3, DDX28, IQGAP1, PARP2, TSPAN13, ZNF519, TCAF1, FASTKD2, ZNF823, FBXL6, CENPL, ANTXR2, DYNC1LI2, ARID2, AGFG2, USP10, TAB3, UPRT, EEA1, TMEM170A, NRF1, CSNK1G1, PEX14, FRMD4B, ZNF780A, RBM5, NAP1L2, UBE2H, FAM76A, DOP1B, E2F8, WDR12, USP33, CD84, C1orf174, CREBBP, FABP5, ZNF654, RPS6KA2, ACTR2, SRGAP2, ZRANB3, KLHL8, BCLAF3, ST14, NAPB, PTAR1, RFC5, PGLS, FCHO2, TRA2A, UBE3C, COG5, DACH1, EID3, ZNF493, CRYZ, CEP19, MREG, HSPH1, CENPO, SGCB, LDLR, SLA2, SPRTN, TRA2B, NFKB2, MRPL4, CHI3L1, SKA2, COX17, DAPK2, RGS1, ASH1L, BBIP1, LIMA1, GPATCH2L, ARHGAP35, RORA, API5, GRHL1, MAPK8, DAPP1, BCL6, BMPR1A, CHORDC1, PARP11, SLC15A4, METTL4, PRDX2, ALG14, PDE4B, PIKFYVE, NDUFS1, DDX10, SLAMF8, EIF4E3, IREB2, SNCG, HGF, TMEM218, MYADM, ADH4, TIMM8B, CRY1, CDKN3, NSF, TAX1BP1, DOP1A, PREP, ATF6B, SMIM30, FASTKD1, CFAP119, TFDP2, ZC3H15, NAT1, SPIN1, DDX3X, GPR68, LACTB, CMTM6, AK5, HTATSF1, SLC25A46, RAPGEF6, CYCS, SLC30A6, GPATCH2, ABCA5, PLEKHF2, GPR180, OSBPL8, ZMYM1, HOOK3, DAB2, PDE3B, CCSER2, RPGRIP1, PTCH1, NEK4, LUC7L3, SNX18, CBLB, TMEM63A, RMDN1, ZNF22, HMGCS1, BTBD7, ZNF721, MIXL1, ZBTB1, ZNF710, MRPL39, SNAPC3, REEP1, ZNF346, ARHGEF2, FCAR, RABL6, FBXO28, USP22, RIN3, MDM4, SLC9B2, PUS7L, APOE, ODF2L, ERICH1, KLF12, DMAC2L, LINS1, ERGIC2, HM13, LMLN, NEK1, EIF1AY, FLVCR2, DOCK8, SLC25A45, CSNK2A1, MAP9, YAE1, SSX2IP, UTY, TIGD2, FAXDC2, CHM, ROPN1L, SLC7A6, CACUL1, THEM4, GPAT2, DDIAS, TEX30, SEMA6A, IL1A, DMXL2, CMTM4, CALR, UCP2, EPS8, RNF146, FLNA, E2F7, PDE4DIP, NAA50, PRKAB2, ZNF100, CALU, TMEM45B, MTMR2, ACTR6, ZNF302, CAPN15, EEF1E1, SEMA3C, PIGL, MINPP1, ERI2, ECRG4, TXNDC16, MCEE, MMP9, CD69, PBK, DDX17, BAIAP2, SCYL2, TPX2, FCRL3, SNAP23, PDPK1, SLC44A1, CXCR6, NECAB2, CAMSAP1, IL13RA1, SIGLEC6, JMY, PSD4, MGAM, LRP11, ZNF430, ZNF814, KIT, ALDH1A1, C4orf46, ATP9B, KIF2A, GPR174, ZNF322, KRIT1, MANEAL, HDAC7, BBX, SCLT1, OCIAD1, FAM76B, DCAF8, CES1, UGGT1, FBXO3, XPR1, ANXA1, SH3RF3, CACNA1I, DRC12, ACTA2, GTF2IRD2, TRMT13, ABHD2, INPP4A, ALPK1, ADGRG1, KLHDC7B, MYO15B, ERO1B, MRPS31, RBM26, DTWD1, FARSB, GPCPD1, HLTF, ZBTB11, STXBP3, LETM2, SLC25A51, MX1, RDX, METTL18, LTN1, CARNMT1, EDEM3, SP3, APIP, SCML1, THBD, NF1, RNF141, TK1, ADAT2, STXBP5, PTPN9, MRPS30, MKLN1, TMEM39A, VPS13C, GP6, B3GLCT, HECTD4, NPEPPS, TBC1D12, FNIP1, ZFPL1, SLC35B3, TET2, RTTN, C3orf62, CEP44, ADAMDEC1, GALK2, GINS3, ZNF124, CACNA1A, SNX27, WLS, GKAP1, MYO19, SLC16A1, ARFIP1, SCAI, CCSAP, CD74, ZFYVE28, VANGL1, ARMCX5, SACK1A, AP5M1, PCBD1, PPM1H, MPHOSPH6, ADO, ZMYND8, CPEB4, DYNLT2B, CR1, CAPZA2, CEP126, TSPOAP1, OSTM1, MGAT4A, CHD4, CXCR3, DPP9, ORC5, TSHZ2, PLAA, C5orf15, NNT, SLC11A1, PABIR3, SERPINI1, USP42, STEAP4, N4BP2, CD9, DLG3, ELAPOR1, TUBGCP3, CENPW, NAPRT, C4orf33, YPEL2, NAPEPLD, APLP2, MYOF, CD38, FGFR2, FEN1, CD79A, IFI27, ABHD10, CSTF3, WDR7, PLCXD2, INSIG1, PHKB, SVIL, GNAO1, SEPTIN8, SEPTIN1, IDO1, ABCG1, FASLG, ATP2A3, RAB38, MTSS1, ZNF621, LGALS12, TENT4B, LPAR6, DSC1, ZFR, EHBP1L1, ACAT1, MRPL30, TKT, HINT3, USF3, CEP162, MEX3C, TFB2M, TOB2, YTHDC1, CUZD1, RAB1A, TMEM267, GSTM4, CDK16, C18orf54, EEPD1, RPL39L, SENP7, SAR1B, POT1, MTFR1, BOD1L1, DENND4A, SKI, ISG20L2, GPRIN3, DZIP3, GNAS, PLEKHA3, KLRC4, FHIT, HNMT, FZD2, DDA1, DRC9, MRPS28, SBF1, ZNF367, PLK4, SH3GLB2, TMEM64, WWP2, DNAJC27, ADCY4, GLB1L3, EVC2, PHF3, YTHDC2, BICDL1, CFL1, ATRX, F8, TNFSF14, MYRF, PENK, ITFG1, ZNF33A, PRRC2C, PNISR, PIP4K2A, IL21R, FAM120A, LMO4, COX11, ATXN1, PIGA, FBXO30, BANK1, NFAT5, CD160, MPHOSPH9, SLFN12, CCZ1B, REL, WDR5B, ENPP5, PRMT6, NEXN, XIAP, MDM2, DCAF5, ALDH6A1, HOXB3, ZFP36L1, TMEM106C, CYTH3, C1GALT1, KRT6B, CCDC57, EIF5A2, TRAPPC13, TFG, DCUN1D1, MTREX, TAOK1, GABARAPL1, CCDC14, TLK1, CLCN3, HFE, WTAP, FOXL1, TAF5L, POMP, SUPT7L, DMXL1, PHLPP2, KCNH8, GALNT7, MBTD1, PARP15, CREM, FANCA, DCUN1D4, INTS7, EIF2S1, PYHIN1, AKAP8L, TMTC1, FAM131A, EPB41L3, MIB1, GIN1, GTPBP1, SLC19A2, GZMA, NR6A1, ARMH1, GK5, MLXIP, TSLIG3A, PHLDB2, SLC25A13, PHTF1, SLC6A6, PKD2, LOC400499, PIP5K1A, TRAT1, FCRL1, ZNF678, PIK3CG, ANAPC10, NSL1, CENPV, JHY, ZNF45, F2RL1, POU2F2, ABCC4, ABHD5, ZSCAN18, LNPK, KATNB1, FANCI, POU6F1, AK6, MSI2, PTPN13, ANKEF1, CFLAR, ARL6, PPID, CAMK2D, RBM12, CIBAR1, GUCY1B1, MAP3K3, NUDCD1, KIAA0825, IL23A, SDAD1, CCDC91, EIF5B, KIF11, BBS12, RPL27A, GLDC, CREBRF, THADA, FLCN, SLC35G2, ZDHHC17, NLRP1, SLC30A9, VPS13D, ASCC3, EZH2, SPTAN1, FOXO1, SLC25A53, NCAM1, GSTM1, LTB4R, SMG7, ZKSCAN7, TAGLN, RHBDD2, ZNF585A, WDR76, ARL5B, YBX3, MORF4L2, INPP5A, BRMS1L, XPNPEP3, CCDC25, CDC14A, MED1, PNN, ZFY, RREB1, TRRAP, AP4E1, KAT8, FAM13A, NIN, RNASET2, MPV17L, TC2N, VEZT, ABCE1, SCD5, KLHDC1, TMEM63C, ACADM, CEP290, CTSW, TLE4, C8orf88, TRIM8, TLR3, ZNF141, PGAP1, TNFRSF9, RIT1, HLA-DQA1, RUNX2, RAC1, MSH6, ZNF235, MAN2A1, RAD51C, BLTP3B, DBT, LILRA1, TPP2, SAMD8, HOOK1, PHF20, PDGFD, EPG5, SLC3A1, DCAF15, CASZ1, NUP54, IRX3, SMAD4, PNRC2, KDELR1, CCDC125, DPP4, HERC6, VRK1, GSTA4, VAMP1, FOLR1, RABGAP1L, THUMPD3, DNAJC30, MAP4K3, DHFR2, DHX9, AHCTF1, ERLEC1, DQX1, TRPM6, ABHD13, RAB2A, KHDC1, DCLRE1A, LRCH1, CD40, MEFV, CD28, NUDT6, ERCC6L2, NUDT3, PDIK1L, MCCC2, RBBP8, METTL14, RAB8B, ATP5PB, SIPA1L2, CLEC7A, CLASP2, TFPI, RRAS2, INPP4B, GUK1, CLEC2B, PRDM5, STX3, SLCO3A1, TASP1, USP9Y, KIF3A, MIMS1, ATP11C, SLC1A4, SNX4, NT5DC2, BMP2K, TTC32, AZIN1, FMNL3, KRCC1, TBL1XR1, CDC50A, RBM33, DIP2B, HCFC2, SP4, MYO7A, ZNF77, MAX, DDX59
